Paper: PMC9005655
Source: Rummagene, which extracts columns of genes from supplementary tables. Genes are given as human symbols even where the study used another organism, and not in the table's order.

Column: 42003_2022_3319_MOESM4_ESM.xlsx-HypergeometricTest_Monocytes-Transcription_Factor; 42003_2022_3319_MOESM4_ESM.xlsx-OddsRatio_Monocytes-Transcription_Factor
Caption: while the remaining TFs showed partial ChIP-Seq evidence (Supplementary Table 1 and Supplementary Data **1)**  Supplemenatry Data 1
Genes (93): AHR, ATF3, ATF4, BACH1, BCL6, BHLHE40, CEBPA, CEBPB, CEBPD, CREB5, CREBL2, CSRNP1, CUX1, CXXC1, ELF1, ELF2, ETV6, FLI1, FOS, FOSB, FOSL2, FOXN3, GTF3A, HHEX, HIF1A, ID1, ID2, IKZF1, IRF1, IRF7, IRF8, JARID2, JDP2, JUN, JUNB, JUND, KLF10, KLF11, KLF13, KLF2, KLF3, KLF4, KLF6, LRRFIP1, LRRFIP2, LYL1, MAFB, MAZ, MEF2A, MEF2C, MLXIP, MXD1, MXD4, NFE2, NFE2L2, NFIL3, NFKBIA, NFKBID, NFKBIZ, NONO, NR4A1, NR4A2, OLIG1, POU2F2, RBPJ, REL, RUNX1, RXRA, SFPQ, SOX4, SP110, SPI1, STAT1, STAT2, STAT3, STAT6, TCF25, TFDP1, TFEC, TRPS1, TSC22D3, USF2, XBP1, YBX1, YY1, ZBTB7A, ZBTB7B, ZEB2, ZFHX3, ZNF277, ZNF467, ZNF524, ZNF581

Column: 42003_2022_3319_MOESM4_ESM.xlsx-HypergeometricTest_CD-Transcription_Factor; 42003_2022_3319_MOESM4_ESM.xlsx-OddsRatio_CD-Transcription_Factor
Caption: while the remaining TFs showed partial ChIP-Seq evidence (Supplementary Table 1 and Supplementary Data **1)**  Supplemenatry Data 1
Genes (89): ARID4B, ARID5A, ARID5B, ATRX, BATF, BCL11B, BHLHE40, CEBPB, CREBZF, CREM, CSRNP1, DBP, DNAJC1, ELF1, ETS1, FLI1, FOS, FOSB, FOSL2, FOXN3, FOXP1, GATA3, GTF3A, HMGA1, HOPX, ID2, ID3, IKZF1, IRF1, JUN, JUNB, JUND, KLF13, KLF2, KLF3, KLF6, LEF1, LRRFIP1, LYAR, MAF, MAX, MAZ, MLXIP, MXD4, MXI1, MYBL1, MYC, NCOR1, NFATC2, NFKB1, NFKB2, NFKBIA, NFKBIZ, NONO, NR3C1, NR4A2, PBX2, PHTF2, POU2F2, PRDM1, REL, RORA, RUNX2, RUNX3, SATB1, SFPQ, SMAD3, SP100, SP110, SP140, STAT1, STAT3, STAT4, TCF25, TCF7, THAP11, TSC22D3, TSC22D4, TSHZ2, UBTF, XBP1, YBX1, YY1, ZBTB20, ZBTB7A, ZFPM1, ZNF331, ZNF394, ZNF75A
